Paper: PMC7331671
Gene lists read by software from the paper's tables and supplementary files (Rummagene). Names were converted to human gene symbols, whatever the organism studied; row order is not kept.

Column: 41598_2020_67831_MOESM1_ESM.xlsx-irene_assay_xls-Unnamed_0
Caption: single-pass transmembrane proteins. This library of clones consists of about 1,500 genes (Supplementary Table **S1**)  Supplementary file1 (XLSX 32 kb)
Genes (1327): NEO1, CEMIP2, IFNAR1, NRROS, TLR7, GP1BB, CLEC2A, ITGB6, CATSPERG, EPCAM, FOLR2, TIMD4, KLRC4, SRMS, SCN3B, LAMP1, DEXI, FCGR3B, FCER1G, LRFN1, MME, MCEMP1, SUSD5, CTLA4, PCDHB7, TNFRSF13B, CD180, KEL, EPHA1, F11R, TGFBR2, NPDC1, NECTIN1, IL3RA, SCN2B, XXYLT1, SORT1, SEMA4D, CDCP1, OTULINL, CLSTN3, MPEG1, ECEL1, ULBP2, SHISA5, NECTIN4, CD300LG, TNFRSF17, ALK, CACHD1, EVI2A, MEST, SEMA4B, THY1, DLL4, CEACAM20, ZP2, LRRN1, TLR9, LRRC4C, SLC51B, CA9, CLEC4F, TNFRSF10D, FXYD4, TNFRSF13C, SPRN, SUSD2, NECTIN3, CLSTN1, TMEM183A, SEMA6A, TPSG1, LAT2, TMPRSS4, PCDHB10, IQCF1, ADAM2, FCRL3, CD84, FGFR2, PILRA, HEPACAM, INSR, ADAM12, FAM241A, VASN, CD1C, GASK1B, IL13RA2, CTXN1, SUSD6, SPINT2, FGFR3, DPEP2, NFASC, TNFRSF1A, CD96, CD79B, ZP1, C2CD2L, CD4, GPC2, LTK, VSIG4, STON2, NRN1, CLEC12B, CNPPD1, ITLN1, MMP24, CD79A, SUSD3, BMPR1B, CRB3, GRAMD2B, LRRC55, IGSF9B, SIRAL2, PRR7, LRIG2, ZBED8L, C11orf24, PCDHB11, IFNAR2, ROBO4, PLXNA2, EMB, CD244, CSF2RA, APCDD1, TMEM95, RTP4, GPC3, SIT1, IL12RB1, IGSF21, LSMEM2, SAYSD1, ENPP5, SUN3, PDPN, ERMAP, ACHE, ZPLD1, TFRC, LSAMP, CLEC4A, SDC3, SIGLEC10, TANGO6, AJAP1, LRRC3B, TRHDE, LAX1, IL17RC, ADAM21, BSG, TACSTD2, PMEL, MIMS1, CLMP, SUSD1, APLP1, SPATA9, TREML2, CD38, MUC1, FCRL6, LVRN, AMIGO1, CDH18, KLRG1, GAS1, SPATA31D1, LEPR, NUS1, CDH15, MICU1, IGSF11, MILR1, ADAM15, SLITRK6, CRIPTO, BTNL3, LILRB2, SGCD, TMEFF1, NGFR, NTRK3, RAET1E, PARM1, PCDHA8, FAAH2, CA12, NAALADL1, PCDH9, CD207, GP1BA, TNFRSF8, SIRPA, ROS1, PTK7, PVR, CD5, CD68, NEGR1, TNFSF13B, NPR3, FAM171B, LDLRAD3, CXorf66, TMEM130, CD46, ITGB7, LINGO4, IL10RA, FCER1A, IL18RAP, LRRC25, ELFN1, GYPC, FCRLA, SPN, TLR3, GFRA2, CRTAM, PRSS55, ANKAR, DNER, TMEM25, ASGR1, LILRA4, CD300E, NETO2, ICOS, CD69, TLR1, CATSPERE, STBD1, ATP1B2, LTBR, PCDHB16, CDH4, NTRK1, ITGA6, PRSS8, ITGA2B, CA14, SPATA31A1, FAP, JAG1, TMIGD1, KCNE4, ICAM5, DPEP1, CD86, GLMP, ANTKMT, SORCS2, ITGA9, TCTN3, DLL1, RTP3, RAMP2, CD6, TEX38, EFCAB14, ART1, MRC1, CD28, HAVCR2, TREM1, TCP11, HCST, ACVR2B, BTN3A2, FRMD3, GFRAL, KIAA0319, FCGRT, NPTN, F3, TNFRSF21, VSTM1, CAV1, BCR, CNMD, CD300LB, SIRPG, TEX2, SMAGP, ATRNL1, C17orf78, IGSF9, EDAR, FCAR, EDA, LILRB4, EPHA10, GGTA1, SIGLECL1, CRIM1, TYROBP, MOG, SFTPC, BMPR2, TNMD, CLEC4D, PTPRH, TMEM98, FCGR1A, LY6K, JTB, ELP6, CDH11, PGRMC1, VEZT, TMCO2, FCRL5, RET, ABHD13, COQ8B, CD8A, FCRL4, NCAM1, PCDHA7, PNKD, LMLN, SECTM1, MAGOHB, OSMR, LRIG3, LRP3, FAM3A, C3orf18, ITGA4, PCDH12, CDH13, AMIGO2, DLL3, TGFBR3, FURIN, SERTM1, ABHD3, FNDC9, LCTL, TMPRSS9, ASIC4, CD40, AMHR2, MYRF, KCNE3, BCAM, SEMA6C, NRG2, PTPRO, RAMP3, GPC1, EPHB6, LINGO2, CD74, CLEC4C, FAM241B, FCGR2C, TMEM106B, LRRTM2, ITGB5, ACVR1, CDHR3, LRRTM4, TMPRSS7, PTPRG, IL1RAPL1, MLANA, TNFRSF12A, CLEC6A, LY6E, UXS1, SIGLEC5, ITGA8, IL4R, LRRC59, CHL1, FGFR1, QSOX1, CAV3, MFAP3, CD72, KLRK1, SERPINA9, MMP14, ASPHD1, KITLG, EPOR, GFRA1, LRRC3, IGDCC4, ACE2, PCDHB3, ZP4, PRRG4, CLEC1A, OLR1, PCDHB5, GUCY2C, CLEC2B, CLEC2D, TMEM167A, KIRREL3, TMIGD2, SMIM24, CNTNAP5, GUCY2D, FAM187B, TPBG, IFNGR1, EPHX3, JAG2, FLRT3, KIR2DL1, EFNA3, SDC1, TGFBR1, ILDR1, CNTNAP2, TMEM132B, CSMD1, CLEC2L, CDH19, SEMA4A, DIPK1B, CD33, CDH2, MTCL3, GFRA4, ITGAE, LDLRAD2, CD3G, RELL2, KLRF1, MCAM, VSIR, CD40LG, PCDHB4, FAM234B, TMEM52B, KIR2DL5B, OPALIN, CEACAM16, DCT, PCDHB13, PRRG2, KIR2DL5A, CD99L2, KASH5, PTPRK, AMIGO3, PRRG1, ROR1, TCTN2, LYPD1, DLK1, LINGO3, TGOLN2, GML, BACE1, FCGR2A, SDC4, CD52, MMEL1, SEZ6, EPHA6, LY6H, CD70, MXRA7, MTNAP1, LTB, IZUMO1, MFAP3L, MTDH, TMEM132E, MRC2, CD7, CD209, IL17RD, NAALAD2, IL9R, RAET1G, PTPRCAP, C1orf162, ENTREP1, SLF2, KLRD1, IL22RA1, FAM177B, PCDHB6, CD80, PPP1R3A, LILRA2, ADAM11, MERTK, CD1B, CDH5, GOLM1, TSR3, SPATA31A5, VLDLR, ADAM32, SORCS3, LINGO1, ALCAM, ST6GAL1, ADAM33, TCTA, LRFN5, RTN4R, CD320, LRP5, HEPACAM2, PCDHB12, CLEC10A, SEMA4C, BAMBI, CD44, EGFR, FGFR4, UNC5A, TMEM139, LSR, TYRP1, TLR8, KIR2DS2, UPK3BL1, CLEC9A, FCRL1, PTPRJ, PLXDC1, PTPRF, LY6G5C, FATE1, IL36R, WBP1L, COLEC12, OGFOD3, SERPINB3, INSRR, FOLR1, TNFSF8, FIBCD1, EMC10, CDON, EDA2R, MEGF10, MPL, EVA1B, IL5RA, ERBB3, C19orf18, ATRAID, CEND1, CABP7, SMCO4, EPHA2, TNFSF15, ITFG1, NRP2, SIGLEC7, SPATA31A7, LRRTM1, LRCH4, CDH12, APMAP, CNTN2, PMEPA1, MICU3, CSF2RB, SPACA1, PRIMA1, FAM174A, TMEM156, SIGLEC12, EFNB3, CDHR2, TLR10, IL1RAP, ADAM20, DDR2, VSIG1, PLXNA4, C14orf132, CD19, ICAM1, LRTM2, PDGFRA, CD200, ITPRIPL2, LILRB3, INAFM1, SHISA2, PCDH11Y, ITGB3, CLTRN, IL17RB, CXCL16, ITGAX, SLMAP, PLAAT1, BTN3A3, TNFRSF10B, CLCA2, PCDH18, LRRC4, PLXDC2, EMC1, ITGAD, TECTB, SEMA6D, CNTN3, NPR2, NPHS1, UMOD, MUC15, RPRML, GP2, ITGB1, SMIM19, BOC, SPACA4, IQSEC2, MIEF2, TIGIT, MPZL3, NRXN1, CD93, TAPBPL, BTC, LRFN4, LDLRAD4, CEACAM19, KIAA0319L, NLGN2, KCNE2, ACVR1B, LRP8, FCAMR, PLXNB3, ESYT3, IL1R1, LRIT3, CXADR, CD300C, FAM151A, SMIM14, TNFRSF11A, CADM3, KREMEN2, ITGA1, PCSK4, M6PR, DYNAP, FLT4, LRP10, SARAF, CSF3R, SIRPD, ULBP1, CARD19, SIGLEC16, SSMEM1, LDAH, SHISA3, LRRC37B, SEMA4G, MDGA1, LRRC15, TNFRSF9, VSTM4, EPHA5, SHISAL2A, ADAM18, ANPEP, TNFSF11, TNFSF13, XG, SCN4B, ITGB2, ARMCX2, KLRC1, MIEF1, TNFRSF10C, TMPRSS12, IYD, PCDHGA8, FAM234A, LSMEM1, NRXN2, SIGLEC8, EPHB4, CDH17, MADCAM1, TMPRSS15, MYEOV, CDH8, CADM1, TMEM9B, IGFLR1, TNFSF9, NTRK2, TMEM273, HPN, SIGLEC1, EFNB1, ATP5MK, TNFSF14, FAM174C, IL1RAPL2, HEG1, SELP, COX14, LAT, LDLR, TMEM213, CD83, LRP4, LY6D, COA1, NLGN3, SLF1, KIR2DS5, HYAL4, SLITRK5, SLAMF8, PROCR, CDH24, PTGFRN, TYW1, CD274, SLITRK2, ABHD15, WBP1, GGT1, TYRO3, TLR5, CD276, RELL1, VTCN1, PLAAT2, EVA1C, TLR4, ITGA11, CD160, PCDHGA2, CLEC12A, FXYD1, APCDD1L, NPHS2, STYK1, THBD, TMEM190, CDHR1, SNPH, SLC3A1, CEACAM5, PLA2R1, NRG1, GLIPR1, GP6, TNFSF4, TGFA, CREB3L2, THSD7B, PTCRA, CLEC17A, IL31RA, FRMD5, KLRC3, LIME1, PCDHB2, CD164, RUSF1, FNDC4, FRRS1L, CD34, UNC5C, TEX29, PCSK7, LRRC52, SPATA31A3, LILRA5, KIR3DL3, PODXL, EGF, LAMP3, NCKAP1, SLAMF9, LAMP5, CLMN, ARMCX6, ARMH4, CLEC4G, CTAGE4, ADCK2, LAYN, MMP15, PTPRA, TNFRSF25, ICOSLG, MUC21, LRRC26, ROMO1, TRAT1, TNFRSF10A, PLXNC1, CD226, IGDCC3, PSD2, FAM24B, CD22, CDH20, CD300A, RTP2, LRCH1, IGSF3, CD48, RECK, SGCA, RYK, EPHA3, IL17RA, MUCL3, TMEM81, RAMP1, ICAM2, ATPSCKMT, FIMP1, CADM2, TMEM207, PDCD1, CSF1, PRSS21, GP9, NAGPA, MAG, C1GALT1C1, CD3E, GPA33, CD302, NCAM2, TARM1, CDH9, PHEX, SMIM11, LRRC4B, TNFRSF14, LYPD6, TMEM132C, LYSMD3, CFAP47, KIR2DS3, LILRA6, APOO, CNTNAP3, CD200R1L, LRP1, ITM2B, HFE, ITGAL, ITGB8, MIGA1, TREH, ANTXR2, CD14, UNC5B, ACP4, SLAMF6, AXL, HILPDA, SPINT1, DSC2, SMIM12, MSLN, SMIM8, ATP6AP1, CNST, LRPAP1, SIGLEC6, CCDC47, LILRB5, C1orf210, ATP4B, SDC2, SIGIRR, TMPRSS11F, PRTG, CD27, PLSCR4, PCDHB9, TMEM158, RGMA, DSG2, TREML4, IL11RA, CSPG5, TMEM154, DPEP3, FLRT1, IL15RA, ULBP3, DPP6, SMIM15, FAM209B, KIR2DL3, TFR2, LRTM1, GP5, LRRN4CL, SPEM1, CCDC127, BLVRB, PDGFRB, SMIM21, C16orf54, TMEM108, IL18R1, GLIPR1L2, ADIG, PCDHGA11, CR2, TLR6, GHR, NAA25, IL10RB, SCARF2, FAM171A1, IGSF8, EQTN, LAG3, FUT1, PILRB, DPP4, CD55, CLEC5A, L1CAM, ENPP3, ERBB2, FNDC3B, KLRC2, CADM4, EPHB3, BACE2, CD24, LTAP1, CD2, SCARA5, SEMA6B, MPP1, ALPI, ADAM8, PDZK1IP1, TMEM59L, IL2RA, CD300LD, GRAMD1B, ACVR1C, TMEFF2, ISLR2, UQCC4, MICB, NLGN4X, CLEC4E, CLEC7A, SCN1B, TIE1, TLR2, LYVE1, CSF1R, JAM2, DSCAM, SPATA31E1, CNTN6, WFDC9, LRP11, FCGR2B, PLVAP, PLXND1, IGSF6, NOMO3, FLRT2, MELTF, GPX8, SPTSSB, PCDH8, GLT8D2, SCAI, MMGT1, CHIC2, CEACAM6, TMEM53, KDR, TMPRSS6, APP, COXFA4L3, LYPD6B, ALPL, VSIG2, MPZ, QSOX2, GPIHBP1, CT83, KL, DAG1, UNC5D, PDCD1LG2, THSD7A, FXYD5, LDLRAD1, APLP2, ITGA5, KIR2DL2, ITM2C, LYSMD4, FCMR, MPZL2, VSIG10, SIGLEC9, AREG, ENPEP, OSTM1, LRIG1, CEACAM1, KIR3DL1, SELL, GPNMB, CEACAM21, C5orf15, PCDHB8, CX3CL1, GPC6, C9orf57, RTN4RL1, TNFSF18, CPM, CDH22, ACVRL1, KIRREL2, FXYD6, ABHD14A, SEZ6L, IL23R, FAM163A, ST14, SEMA7A, LRRC19, IL6R, LRIT2, SERPINB7, C1orf87, PLB1, IL20RA, SHISA4, PLXNB2, UMODL1, ATP1B3, IL2RB, TMPRSS5, IL6ST, PI16, BTN2A1, LAIR1, GLDN, MMP23B, PTPRN2, TNFRSF1B, FAM174B, CHODL, PRLR, CDH26, DSC3, TMEM132D, TEPSIN, EPGN, ICAM3, OPCML, IL12RB2, CEACAM4, LNPEP, PTPRN, DSC1, GFRA3, ITGA7, HYAL2, SEMA5B, CTAGE6, SIGLEC11, CBARP, GUCY2F, DIPK1A, FAS, LILRB1, SLC25A35, CA4, MEGF11, TMPRSS2, TREM2, AREL1, NRN1L, STIM1, RTP1, DSG1, CDH16, EPHB1, LRRTM3, KCNE1, MPZL1, LRIT1, TNFRSF4, ACE, KLB, ITGA2, ADAM29, HHLA2, CD163, BTNL9, DLK2, CTNNAL1, EVI2B, RMP64, LRAT, NRG4, FNDC3A, TNFRSF19, PTPRC, HJV, CD1A, ZP3, IL27RA, PTPRS, PRND, SLITRK4, PTPRR, SIGLEC15, BTN3A1, LRRC37A2, CD200R1, ITM2A, LRP6, ACVR2A, ADAM19, CFAP54, AOC3, FGFRL1, SELPLG, OMG, TMCO1, VCAM1, BTN1A1, NCR1, ESAM, LRRN2, FCER2, CCDC107, HAVCR1, ASGR2, ROBO1, MET, CNTFR, HBEGF, LMTK2, LRRN4, PCDH19, LRRC32, CACNA2D4, MXRA8, CRLF2, GEMIN8, KIRREL1, ART3, IL21R, MANSC1, EMCN, EVC, NRP1, KREMEN1, AMN, GPATCH2L, IL20RB, CD3D, SLC3A2, CD300LF, RELT, PTPRE, FLT1, JAML, TNFSF10, CORIN, LILRA1, LRRN3, CDH1, IFNGR2, CARNS1, TXNDC15, THSD1, PCDH7, MMP16, PCDHB1, KLRB1, FLT3LG, ITGA10, P2RX2, CNTNAP1, ALPP, BMPR1A, LRRC24, IGSF5, MEP1A, TEK, ILDR2, SGCB, SIRPB2, ITGA3, FASLG, CD58, RARRES1, IZUMO2, TRIL, NRCAM, KIR2DS1, IGF1R, ADAM30, CLEC14A, ROBO3, TREML1, HEPH, MDGA2, SPRED1, NECTIN2, ECE1, ARMC10, NCR2, LY9, PIGR, PCDHB15, MINAR1, LIFR, GRAMD1C, TMEM59, IL13RA1, SGCE, IL1R2, MUSK, EFNA5, PIK3IP1, MEP1B, LAMP2, GGT5, CLEC1B, ITGAM, CLSTN2, XPNPEP2, TEX101, NLGN1, AUP1, EPHA4, PLGRKT, SLAMF7, SLAMF1, DSG4, PRNP, FXYD3, PRSS41, LRRC66, CD8B, SLITRK1, LRP12, SLITRK3, CDH7, NETO1, SNN, SLC27A1, PCDH10, RAET1L, KIR2DS4, PCDH17, CDH10, SEMA5A, FCRL2, ARMCX3, CD247, PLSCR3, NPR1, SEL1L3, IL2RG, FIG4, TMCO5A, ROBO2, BTLA, LYPD3, TPO, GRAMD2A, PTPRT, LRFN2, SELENOT, JAM3, TMPRSS11B, SUSD4, TMX4, EMC7, CTC1, VAPB, ATP1B1, FAM162B, IL33R, C19orf38, NCSTN, WDR11, NTNG1, CD1D, DGCR2, EPHA7, TMPRSS11D, EFNB2, TMEM123, ENG, CD101, EPHB2, ADCK5
